Paper: PMC11584080
Gene lists read by software from the paper's tables and supplementary files (Rummagene). Names were converted to human gene symbols, whatever the organism studied; row order is not kept.

Column: pone.0312806.s017.docx-0-Unnamed_0
Genes (8): ARID1A, CTCF, KRAS, PPP2R1A, PTEN, RPL22, TGFBR2, TP53
